Paper: PMC10981600
Source: Rummagene, which extracts columns of genes from supplementary tables. Genes are given as human symbols even where the study used another organism, and not in the table's order.

Column: 262_2024_3638_MOESM1_ESM.docx-0-Amplicon
Genes (9): ARPC4-TTLL3, BLK, CCL11, CCL26, HEXIM1, LURAP1L, MED31, SEC14L5, ZNF543
